Paper: PMC8973879
Source: Rummagene, which extracts columns of genes from supplementary tables. Genes are given as human symbols even where the study used another organism, and not in the table's order.

Column: 12929_2022_Article_807.nxml--Gene
Caption: expression ratios for a number of centriolar/centrosomal genes in cDNA microarray data obtained from **1**  Centriolar/centrosomal genes expression (microarray)Tumor (n = 163)STIL/MCPH7SASS6SPICE1PLK4CEP295/KIAA1731POC5CEP152/MCPH9CPAP/CENPJ/MCPH6CETN1RTTNCEP135/MCPH8CEP63POC1BCEP120
Genes (9): CEP63, SPICE1, SASS6, PLK4, POC1B, RTTN, CEP120, CETN1, POC5
